Paper: PMC5688092
Gene lists read by software from the paper's tables and supplementary files (Rummagene). Names were converted to human gene symbols, whatever the organism studied; row order is not kept.

Column: 41598_2017_Article_15890.nxml--Genes
Caption: the normalized scores of the top 10 ranked genes predicted by iHNMMO in Table **4**  The information of the top 10 ranked predicted genesCCNE2FSCN1KLK3FGFR4CDC25ACGB7TFAP2AWT1PRDM16SNAI1
Genes (10): KLK3 CDC25A SNAI1 PRDM16 CCNE2 WT1 FGFR4 TFAP2A FSCN1 CGB7
